Source: Rummagene, which extracts columns of genes from supplementary tables. Genes are given as human symbols even where the study used another organism, and not in the table's order.

Genes (9): SOD2 DDX5 MT-CO1 SELENOI MT-CYB RDH12 MT-ND1 CAT MDH2
Column: metabolites-14-00676.nxml-Table_1-Gene_Name

Paper: PMC11676133
